Paper: PMC11982326
Source: Rummagene, which extracts columns of genes from supplementary tables. Genes are given as human symbols even where the study used another organism, and not in the table's order.

Column: 41418_2024_1434_MOESM4_ESM.xlsx-sheet1-GeneSymbol
Genes (650): ACSS1, NBPF10, CREBRF, MMP14, CCDC47, HSPH1, GCNT4, MAGI2, ACBD7, ZMPSTE24, TMEM150A, VAV3, TFRC, ITGA2B, SCIN, RCC1, PRR22, LBX2, CD163L1, ABCA3, ACER2, RGS5, NLGN3, BCL3, TIPIN, MCM3, ADAMTS15, RCBTB2, CDH26, DNAI1, APLN, ANKRD34A, PRKACB, CYP2S1, XDH, ANKRD1, NBPF20, GSE1, PRX, TMEM229B, NOVA2, TAP1, FZD8, SYNC, PSG5, TM4SF19, SLC35D2, BCO1, TRAF1, CFAP57, ISG20, IL22RA1, ING4, FAM131C, CEBPD, LRTM3, LMBR1L, NUCLEOLIN, KLF9, ACVR1C, B3GALT5, FNDC4, LURAP1L, HIP1, EPHB2, APOL6, DNAJC9, NR4A3, MPPED2, RAB26, ADGRB2, YPEL1, ZNF619, MIB2, ZNF804A, DUSP8, TNFAIP6, RRP15, YTHDF1, PRSS23, DNAH6, GOLGA8N, BMF, TM6SF1, PI15, CCR10, FSBP, GBP2, ADAMTSL4, MEGF6, OPRL1, BCL2A1, KLRC2, YPEL5, CERCAM, ADGRA2, KIAA0825, SMIM14, ZNF185, HSPA8, HOXB9, DIRAS1, SYNGR3, LRRC75B, CXCL2, MMP3, ID3, EVI5L, TSR1, LMTK1, PTGR2, PRAG1, GAB2, ZNF469, CXXC4, DENND6B, GRID2, ADM5, DDTL, NATD1, DCLK1, TMEM74B, ZNF491, GREB1, KISS1, ZCCHC18, GPHN, SLC27A5, NBPF14, ZNF547, FAHD2B, DTX4, NCOA5, SUMO4, FRAS1, ITGB6, CFAP144, TTC32, RAB3A, SCEL, LY96, UBA7, FBXL2, DNM1, TLE6, DNHD1, MAPK10, LRRC37B, MCCC2, CCNE1, NIPSNAP3B, MRTO4, THBS1, SLC50A1, SLC7A5, MKKS, DOC2A, TIGAR, TSPAN10, IL6, CCDC28B, KRABD2, CTHRC1, TRMT61A, MYH3, APOBEC3G, C13orf46, PEX39, ARG2, PSORS1C1, TELO2, KBTBD8, B3GALT4, PYGM, VNN2, SLFN5, MISFA, SEMA3B, ABCG4, PRKG2, DDX18, RAB20, UBXN8, PTPRS, ZSWIM4, NR4A2, ORAI3, VN1R1, H2BC13, SAPCD2, PALM3, TCTA, STING1, SLC39A10, TMEM45A, PNRC1, EFNA1, MISP3, SH3TC1, WIPI1, KCNMA1, SYNPO2, TIMP2, HOXB8, RRAS, SPOCK2, CNTF, WNT2B, KCNMB4, MYO15B, ETNK2, IL6R, ZNF862, HSD17B8, SAXO4, KDM7A, OSCAR, CXCL8, UBE2V1, SERPINE1, MIMS2, ADAMTS13, SOX5, TPD52L1, FHDC1, CFAP43, C11orf71, TMEM86A, RUNDC3A, POU5F1, SIRPB2, MARCHF4, TMC7, NLRP3, NRP1, LFNG, SRPRB, ANG, REM2, TTC39A, ERN1, THBS3, DKKL1, PTPRH, LZTS3, SEMA3F, JDP2, NOXA1, GFM1, SPACA6, TNF, ASPNAT, FBXO27, FAM167B, ANKRD29, DHRS1, ICAM5, MINAR1, SCNN1D, SMIM10L2A, CLIP3, PKD1L2, POLR3H, RBL1, NT5M, TNFRSF14, PPFIA4, MT1E, ETS2, PALM, SESN3, DUS3L, COL8A1, RBM24, ELFN2, SNTA1, PRRT2, IFI6, DPM3, DDO, RIMS3, MEIS3, KCNAB2, METRN, HDAC5, ID2, MMP17, PLXND1, TMEM140, UHRF1, ACADS, MDH1B, C12orf76, FPGT-TNNI3K, ZCCHC24, SLC37A1, DYSF, C20orf204, TCAF2, PSG4, TSSK3, ARL4C, C1RL, ECM1, NR4A1, NFKB2, DLX4, CXCL3, HIVEP2, BBC3, N4BP2L1, DNAAF9, TMC6, IL11, PHYH, MX1, NOL6, PDE5A, C17orf100, PSG9, ABCD1, FGFBP3, JUNB, SPOP, PRXL2A, TLCD2, CKB, AK7, SLC67A1, DHX37, POLD4, DNAAF3, ADAM12, HEY1, RRAGD, DUS4L-BCAP29, SPRYD4, ADCY7, AFF3, MCM10, SPRED3, RIGI, LANCL2, TMEM187, PLA2G4C, AVEN, ODAD4, SAXO2, GIMAP2, CATSPERG, GAA, NEXN, GABARAPL1, ATP2B1, PEX6, MALL, SETD7, DUSP5, ID1, H2AC25, KCNF1, SLC9A5, SLC2A12, ZC3H6, PTPRN2, TMTC1, SLC47A2, OVGP1, GDF15, TMEM8B, CDKN2B, CSF1, CKLF, LRRC73, KLHL32, PDCD1LG2, TTYH2, IL32, TAF3, HRK, PRKAR1B, RRS1, SIDT2, HSPA1A, C2orf68, TEKTIP1, SUGCT, ENOX2, GLRX, ATF5, PRTN3, TP53INP2, MACROD2, OPN3, CYRIA, IFFO1, TRPM4, LAP3, MAP3K10, TCP11L2, ANKRA2, HHAT, VSTM1, ROBO3, NXPH4, SLC6A16, PDZD7, ALDH3B1, DDX60L, ACBD4, SLC16A14, RGS4, BTBD19, SUSD5, UNC5CL, UGT2B7, WNK4, ZNF429, KCNAB3, PSD, CCL20, UCP3, CBX7, PLAAT4, H2BC21, APOL3, HBP1, SGO2, SAA1, UPF2, GINS2, CYP27C1, TTC34, PRICKLE1, FBXO32, NGFR, UTP20, H3C6, SPMIP4, TAS2R20, MYO18A, PITPNM3, BTBD2, ARHGEF37, KANK3, DYNLT2, FBXO24, NUAK2, SCN1B, SLC44A3, ELAPOR1, AZIN2, MTMR6, BIK, POP1, MAPT, KIF12, RAB11FIP4, MORN4, PSMB9, EBI3, APOBEC3F, KNL1, KLF11, PER3, TM4SF18, LTBP1, FYN, POU6F1, DACH1, LRP1B, LY6K, RHOJ, KAZALD1, IFI27L1, HAGHL, ALS2CL, SLC44A2, UNC13C, TRIB2, VSIR, S100A2, BLACAT1, APOL1, S100A3, PIANP, HSP90AA1, NOL4L, H3C10, BTN3A1, IMPG2, RNF20, TMEM40, KRT34, SAMD10, FBXO6, C17orf113, MCM8, MRAS, C1QL4, CNBD2, C1orf54, GATAD2A, NTNG1, ABLIM3, GIPR, ALG14, FOS, H6PD, CSMD3, SHF, C3, TGFBI, IL15, COL4A3, TGFB3, DEPP1, PHLDA1, SCAMP5, DOCK6, RHOBTB1, TMEM106A, ZNF415, C9orf78, C1QL1, DCPH1, AOC3, ID4, NHEJ1, H2BC6, PLPPR3, FUBP3, RBMX, FAM111B, PDK4, EPB41L1, CSF2RA, NTN4, PBXIP1, HLA-F, CD44, HES7, SCFD2, LRRC3, SLC29A4, VMAC, KCND1, ACSF2, SLC4A5, PDCD4, PCDH17, SLC40A1, CFAP251, NRG1, DNAJB1, ISG15, ERV3-1, FA2H, NSUN2, REEP2, AURKC, PXDN, EID2B, GPSM3, GCHFR, TMSB15B, LGALS3BP, PTX3, H1-0, VLDLR, SLC25A27, GSTA4, LPAR2, LDHD, KCNJ14, GPR157, HMCN1, SCX, ENKUR, STON1, VAMP1, CBLN2, VNN1, PWWP3B, N4BP3, ABHD3, TNXB, MT2A, MRS2, HSPA14, CAPN5, TP53INP1, DRC8, CRYBG2, CCDC136, TNC, TEX15, ABHD14B, DUSP16, BEAN1, C1QTNF6, VPS9D1, P2RX4, DNAI4, DNASE1L1, KDM6B, POLR2J2, MAP1LC3A, SLC2A3, TTC21A, STARD10, H2AJ, PCDH19, KCNQ4, NLRP1, PIK3IP1, LRP1, ALDH1A2, MYRF, TBX19, DCHS1, CLSPN, CDC6, PKIB, VWA5A, SOWAHB, ARHGEF6, ICAM1, SH2B2, BTBD8, HID1, ABTB1, GPM6A, MMP15, FEZ1, RRP9, DIPK1B, MMP1, KCNJ2, HSD17B14, ITGB4, HSPA1B, KLHL24, MCM6, GDPD5, KCNJ16, NDRG1, OXTR, UBE2L6, CNTNAP1
